Paper: PMC4738716
Source: Rummagene, which extracts columns of genes from supplementary tables. Genes are given as human symbols even where the study used another organism, and not in the table's order.

Column: 3239167.f1.xlsx-ER_PR_HER2-signature-GeneSymbol
Caption: The Additional file 1 contains the full lists of specific genes/sequences with their fold change and description for ER−PR−HER2− and ER+PR+HER2− subtypes, as well as the statistically significant biofunctions for innate and adaptive immune cells, focused on the implications of immune cells in tumor development
Genes (64): ABLIM3, ALDH1L2, AMFR, ASAP2, BMPR1A, BRCC3, BRMS1L, CDC14C, CLEC2L, CMPK1, CNKSR3, CSAG1, DYNC1I1, ENDOD1, F7, FAM131B, FAM177B, FEZ2, FOXD4, GCSAML, HIP1, IL5RA, INSYN2B, IRS1, KALRN, KHDRBS3, KLRG1, LDB2, LRRC66, LYSMD3, MAGEC1, MEIS2, MINAR1, MYRFL, NFASC, NKAPD1, OLFM1, OSCP1, PDGFA, PHACTR3, PKP2, PLEKHM1, PLP1, PPBP, PROS1, PRTFDC1, PRY2, PUS7L, RAB11A, RAB3C, RAP2A, RNASE2, RWDD4, SH3BGRL2, SIGLEC8, SLC35G2, SORD, SPTBN4, SRRM3, SSC5D, STOM, SUCNR1, TPM1, ZNF365
